Paper: PMC8555209
Source: Rummagene, which extracts columns of genes from supplementary tables. Genes are given as human symbols even where the study used another organism, and not in the table's order.

Column: 12885_2021_8892_MOESM5_ESM.xlsx-FR_risk_signature-Li_H
Caption: than that of Zhu L’s and Wu Z’s models (8 vs 11/15) (Supplementary Table **3**)  Additional file 5: Supplementary Table 3. The compositions of different FR risk signatures derived from five research
Genes (7): ALOX15, CHAC1, CISD1, CS, EMC2, G6PD, SLC7A11

Column: 12885_2021_8892_MOESM5_ESM.xlsx-FR_risk_signature-Wang_D
Caption: than that of Zhu L’s and Wu Z’s models (8 vs 11/15) (Supplementary Table **3**)  Additional file 5: Supplementary Table 3. The compositions of different FR risk signatures derived from five research
Genes (9): ACSF2, ALOX15, CISD1, CS, EMC2, G6PD, GCLC, GPX4, SLC7A11

Column: 12885_2021_8892_MOESM5_ESM.xlsx-FR_risk_signature-Zhu_L
Caption: than that of Zhu L’s and Wu Z’s models (8 vs 11/15) (Supplementary Table **3**)  Additional file 5: Supplementary Table 3. The compositions of different FR risk signatures derived from five research
Genes (11): ANO6, BRD4, CISD1, EMC2, FLT3, G6PD, IFNG, PIK3CA, PROM2, SLC1A4, TP63

Column: 12885_2021_8892_MOESM5_ESM.xlsx-FR_risk_signature-Wu_Z
Caption: than that of Zhu L’s and Wu Z’s models (8 vs 11/15) (Supplementary Table **3**)  Additional file 5: Supplementary Table 3. The compositions of different FR risk signatures derived from five research
Genes (15): ALOX15, ALOX15B, ANO6, BRD4, CISD1, DRD5, FLT3, G6PD, IFNG, NGB, NOS2, PROM2, SLC1A4, SLC38A1, TP63

Column: 12885_2021_8892_MOESM5_ESM.xlsx-FR_risk_signature-Our_work
Caption: than that of Zhu L’s and Wu Z’s models (8 vs 11/15) (Supplementary Table **3**)  Additional file 5: Supplementary Table 3. The compositions of different FR risk signatures derived from five research
Genes (8): ACSL1, ALOX15B, ANO6, CHAC1, JUN, PLIN4, SQLE, TP63

Column: 12885_2021_8892_MOESM3_ESM.xlsx-FR_gene_sets-Wang_D_et_al; 12885_2021_8892_MOESM3_ESM.xlsx-FR_gene_sets-Li_H_et_al
Caption: current study, we established a ferroptosis-related gene (FRG) set based on four sources (Fig. **1**)  Additional file 3: Supplementary Table 1. The differences in FR gene sets among five research
Genes (60): ABCC1, ACACA, ACO1, ACSF2, ACSL3, ACSL4, AIFM2, AKR1C1, AKR1C2, AKR1C3, ALOX12, ALOX15, ALOX5, ATP5MC3, CARS1, CBS, CD44, CHAC1, CISD1, CRYAB, CS, DPP4, EMC2, FADS2, FANCD2, FDFT1, FTH1, G6PD, GCLC, GCLM, GLS2, GOT1, GPX4, GSS, HMGCR, HMOX1, HSBP1, HSPB1, IREB2, KEAP1, LPCAT3, MT1G, NCOA4, NFE2L2, NFS1, NOX1, NQO1, PEBP1, PGD, PHKG2, PTGS2, RPL8, SAT1, SLC1A5, SLC7A11, SQLE, STEAP3, TFRC, TP53, ZEB1

Column: 12885_2021_8892_MOESM3_ESM.xlsx-FR_gene_sets-Liu_Z_et_al
Caption: current study, we established a ferroptosis-related gene (FRG) set based on four sources (Fig. **1**)  Additional file 3: Supplementary Table 1. The differences in FR gene sets among five research
Genes (24): ACSL4, ALOX15, ATP5MC3, CARS1, CDKN1A, CISD1, CS, DPP4, EMC2, FANCD2, FDFT1, GLS2, GPX4, HSPA5, HSPB1, LPCAT3, MT1G, NCOA4, NFE2L2, RPL8, SAT1, SLC1A5, SLC7A11, TFRC

Column: 12885_2021_8892_MOESM3_ESM.xlsx-FR_gene_sets-Wu_G_et_al
Caption: current study, we established a ferroptosis-related gene (FRG) set based on four sources (Fig. **1**)  Additional file 3: Supplementary Table 1. The differences in FR gene sets among five research
Genes (36): ACSL4, AKR1C1, AKR1C2, AKR1C3, ALOX12, ALOX15, ALOX15B, ALOX5, ATP5MC3, CARS1, CBS, CHAC1, CISD1, CRYAB, CS, DPP4, EMC2, FANCD2, FDFT1, GCLC, GCLM, GLS2, GPX4, GSS, HMGCR, HSPB1, LPCAT3, MT1G, NCOA4, NFE2L2, PTGS2, RPL8, SAT1, SLC7A11, TFRC, TP53

Column: 12885_2021_8892_MOESM3_ESM.xlsx-FR_gene_sets-Zhu_L_et_al; 12885_2021_8892_MOESM3_ESM.xlsx-FR_gene_sets-Wu_Z_et_al
Caption: current study, we established a ferroptosis-related gene (FRG) set based on four sources (Fig. **1**)  Additional file 3: Supplementary Table 1. The differences in FR gene sets among five research
Genes (240): ABCC1, ACO1, ACSF2, ACSL3, ACSL4, ACVR1B, AGPAT3, AIFM2, AKR1C1, AKR1C2, AKR1C3, ALB, ALOX12, ALOX12B, ALOX15, ALOX15B, ALOX5, ALOXE3, ANGPTL7, ANO6, ARRDC3, ASNS, ATF3, ATF4, ATG13, ATG16L1, ATG3, ATG4D, ATG5, ATG7, ATM, ATP5MC3, ATP6V1G2, AURKA, BACH1, BAP1, BECN1, BID, BMAL1, BNIP3, BRD4, CA9, CAPG, CARS1, CAV1, CBS, CD44, CDKN1A, CDKN2A, CDO1, CEBPG, CHAC1, CHMP5, CHMP6, CISD1, CISD2, CS, CXCL2, CYBB, DDIT3, DDIT4, DNAJB6, DPP4, DRD4, DRD5, DUOX1, DUOX2, DUSP1, EGFR, EGLN2, EIF2AK4, EIF2S1, ELAVL1, EMC2, ENPP2, EPAS1, FADS2, FANCD2, FBXW7, FH, FLT3, FTH1, FTL, FTMT, G6PD, GABARAPL1, GABARAPL2, GABPB1, GCH1, GCLC, GDF15, GLS2, GOT1, GPT2, GPX2, GPX4, HAMP, HAVCR1, HBA1, HELLS, HERPUD1, HIC1, HIF1A, HILPDA, HMGB1, HMOX1, HNF4A, HRAS, HSD17B11, HSF1, HSPA5, HSPB1, IDH1, IFNG, IL33, IL6, IREB2, ISCU, JDP2, JUN, KEAP1, KLHL24, KRAS, LAMP2, LONP1, LPCAT3, LPIN1, LURAP1L, MAFG, MAP1LC3A, MAP3K5, MAPK1, MAPK14, MAPK3, MAPK8, MAPK9, MIOX, MT1G, MT3, MTDH, MTOR, MUC1, MYB, NCF2, NCOA4, NF2, NFE2L2, NFS1, NGB, NNMT, NOS2, NOX1, NOX3, NOX4, NOX5, NQO1, NRAS, OTUB1, OXSR1, PANX1, PCK2, PEBP1, PGD, PHKG2, PIK3CA, PLIN2, PLIN4, PML, PRDX1, PRDX6, PRKAA1, PRKAA2, PROM2, PSAT1, PTGS2, RB1, RELA, RGS4, RIPK1, RPL8, RRM2, SAT1, SCD, SCP2, SELENOS, SESN2, SETD1B, SIRT1, SLC1A4, SLC1A5, SLC2A1, SLC2A12, SLC2A14, SLC2A3, SLC2A6, SLC2A8, SLC38A1, SLC3A2, SLC40A1, SLC7A11, SLC7A5, SNX4, SOCS1, SP1, SQSTM1, SRC, SRXN1, STAT3, STEAP3, STMN1, TF, TFAP2C, TFR2, TFRC, TGFBR1, TLR4, TMBIM4, TNFAIP3, TP53, TP63, TRIB3, TSC22D3, TUBE1, TXNIP, TXNRD1, UBC, ULK1, ULK2, VDAC2, VEGFA, VLDLR, WIPI1, WIPI2, XBP1, YWHAE, YY1AP1, ZEB1, ZFP36, ZFP69B, ZNF419

Column: 12885_2021_8892_MOESM3_ESM.xlsx-FR_gene_sets-Our_study
Caption: current study, we established a ferroptosis-related gene (FRG) set based on four sources (Fig. **1**)  Additional file 3: Supplementary Table 1. The differences in FR gene sets among five research
Genes (236): ABCC1, ACACA, ACLY, ACO1, ACSF2, ACSL1, ACSL3, ACSL4, ACSL5, ACSL6, ACVR1B, AGPAT3, AIFM2, AKR1C1, AKR1C2, AKR1C3, ALB, ALOX12, ALOX12B, ALOX15, ALOX15B, ALOX5, ALOXE3, ANGPTL7, ANO6, ARRDC3, ASNS, ATF3, ATF4, ATG5, ATG7, ATM, ATP5MC3, ATP6V1G2, AURKA, BAP1, BECN1, BMAL1, BNIP3, BRD4, CA9, CAPG, CARS1, CAV1, CBS, CD44, CDKN1A, CDKN2A, CDO1, CEBPG, CHAC1, CHMP5, CHMP6, CISD1, CISD2, CP, CRYAB, CS, CTH, CYBB, DDIT3, DDIT4, DLD, DNAJB6, DPP4, DRD4, DRD5, DUOX1, DUOX2, DUSP1, EGFR, EGLN2, EIF2AK4, EIF2S1, ELAVL1, EMC2, FADS2, FANCD2, FASN, FBXW7, FDFT1, FH, FTH1, FTL, FTMT, G6PD, GABPB1, GCH1, GCLC, GCLM, GDF15, GLS2, GOT1, GPT2, GPX2, GPX4, GSS, HBA1, HELLS, HERPUD1, HIC1, HIF1A, HMGB1, HMGCR, HMOX1, HNF4A, HRAS, HSBP1, HSD17B11, HSF1, HSPA5, HSPB1, IDH1, IFNG, IREB2, ISCU, JDP2, JUN, KEAP1, KLHL24, KRAS, LAMP2, LONP1, LPCAT3, LTF, LURAP1L, MAFG, MAP1LC3A, MAP1LC3B, MAP1LC3B2, MAP1LC3C, MAP3K5, MAPK1, MAPK14, MAPK3, MIOX, MT1G, MT3, MTDH, MUC1, MYB, NCF2, NCOA4, NF2, NFE2L2, NFS1, NGB, NNMT, NOS2, NOX1, NOX3, NOX4, NOX5, NQO1, NRAS, OTUB1, OXSR1, PANX1, PCBP1, PCBP2, PCK2, PEBP1, PGD, PHKG2, PLIN2, PLIN4, PML, PRDX1, PRDX6, PRKAA1, PRKAA2, PRNP, PROM2, PRRT2, PSAT1, PTGS2, RB1, RGS4, RIPK1, RPL8, RRM2, SAT1, SAT2, SCD, SELENOS, SESN2, SETD1B, SLC11A2, SLC1A4, SLC1A5, SLC2A1, SLC2A12, SLC2A14, SLC2A3, SLC2A6, SLC2A8, SLC38A1, SLC39A14, SLC39A8, SLC3A2, SLC40A1, SLC7A11, SLC7A5, SOCS1, SQLE, SQSTM1, SRC, SRXN1, STAT3, STEAP3, STMN1, TF, TFRC, TGFBR1, TMBIM4, TNFAIP3, TP53, TP63, TRIB3, TSC22D3, TUBE1, TXNIP, TXNRD1, UBC, VDAC2, VDAC3, VEGFA, VLDLR, XBP1, YAP1, YWHAE, YY1AP1, ZEB1, ZFP36, ZFP69B, ZNF419
